Paper: PMC13782585
Gene lists read by software from the paper's tables and supplementary files (Rummagene). Names were converted to human gene symbols, whatever the organism studied; row order is not kept.

Column: 41525_2026_603_MOESM2_ESM.xlsx-HL-S001-S126-Gene
Genes (165): ABCC1, ABLIM3, ACAN, ACTG1, ADAMTSL3, ADGRV1, AGXT2, ALMS1, ANKRD36, ASPA, ATP2B2, ATP6V1B1, BDP1, C10orf105, CABP1, CACNA1A, CCDC68, CD164, CD36, CDC14A, CDH23, CEACAM16, CFTR, CHD7, CLDN9, COCH, COL11A1, COL11A2, COL4A3, COL4A4, DCDC2, DIABLO, DIAPH1, DMXL2, DSPP, DUOX2, DYSF, EDNRB, EPS8, EPS8L2, ERCC6, ESPN, ESPNL, ESRRB, F5, FANCA, FANCG, FBLN2, FDXR, FGF3, FOXI1, GIPC3, GJB2, GJB3, GJB6, GLI3, GPSM2, GRB10, GREB1L, GRXCR2, HBB, HGF, HNRNPH1, HSPD1, ILDR1, KATNAL2, KCNJ10, KIF1A, KLHDC7B, KLHDC8B, KNSTRN, LAMA2, LAMC3, LMX1A, LOXHD1, LRTOMT, LSM11, LTBP2, MAP1B, MAP3K1, MARVELD2, MEFV, MET, MITF, MMP2, MPL, MPO, MPZL2, MSRB3, MYH14, MYH9, MYO15A, MYO1A, MYO3A, MYO6, MYO7A, NBEAL2, NEK7, NF2, NFATC4, NID2, NLRP3, OPA1, OSBPL2, OTOA, OTOF, OTOG, OTOGL, PAH, PCARE, PCDH15, PDE1C, PDE6B, PDZD7, PEX6, PJVK, PLS1, POU4F3, PTPRQ, RAI1, RDX, REST, RET, RIPOR2, S1PR2, SCN11A, SERPINA1, SLC12A2, SLC17A8, SLC26A2, SLC26A4, SLC26A5, SLC44A4, SLC52A2, SLC52A3, SPAG17, SPTBN1, STRC, SYNE4, TECTA, THBS1, TMC1, TMEM132E, TMPRSS3, TNC, TOGARAM2, TOP2B, TOP3A, TPRN, TRIOBP, TRRAP, TSPEAR, TTYH2, TYR, UBR1, UMODL1, USH1C, USH1G, USH2A, USP16, USP53, VWF, WFS1, WHRN, ZBED2

Column: 41525_2026_603_MOESM2_ESM.xlsx-EPI-ES001-ES041-Gene
Genes (91): ABCC2, ACTL6B, ADAM22, ADGRV1, AGRN, ALDH5A1, ALPP, ANK2, AP4S1, APP, ASAH1, ASS1, ATP1A3, AUTS2, C2, C4B, CA14, CACNA1A, CACNA1B, CASR, CBS, CCDC180, CDK19, CEP55, CFTR, CIZ1, CNTN2, CNTNAP2, COL17A1, COL4A3, COL4A4, CPT2, CRH, CSNK1E, DMD, DOCK7, DST, EFHC1, EPM2A, F2RL1, GABRG2, GABRR2, GALC, GALNT2, GJB2, GOSR2, GPD2, GRIK1, GRIK2, KCNQ4, KCNT1, KCTD7, LOXHD1, MAPT, MIB1, MICAL1, MPO, NOTCH3, NPRL3, NR1H3, NRXN1, OCA2, OTUD6B, PAFAH1B1, PAH, PHGDH, PIGQ, PLCB1, PPT1, PRICKLE1, PRICKLE2, RELN, RYR2, SCN2A, SCN4A, SCN5A, SCN9A, SLC13A5, SORD, SPG11, SPTAN1, SYNGAP1, SZT2, TBC1D24, TMEM70, TNFRSF21, TUBGCP2, UBR4, VPS13B, ZEB2, ZNF526
